Paper: PMC12141247
Source: Rummagene, which extracts columns of genes from supplementary tables. Genes are given as human symbols even where the study used another organism, and not in the table's order.

Column: Table1.xlsx-Revised_calls-Gene
Genes (16): CYP1A1, CYP1A2, CYP2A6, CYP2B6, CYP2D6, CYP3A4, CYP4F2, DPYD, GSTM1, GSTP1, GSTT1, NAT1, NAT2, SLCO1B1, TPMT, UGT1A1
